Paper: PMC17818
Gene lists read by software from the paper's tables and supplementary files (Rummagene). Names were converted to human gene symbols, whatever the organism studied; row order is not kept.

Column: ar-2-5-415.nxml--Cytokine_chemokine_receptor_Primer
Caption: 60°C for 1 min (58°C: IL-2, IL-4, IFN-γ), and 72°C for 1 min for **3**  Primers used for PCR amplificationIL-2IL-4IL-6IL-10IL-13IFN-γTNF-αLT-αCD154TRANCECCR1CCR2CCR3CCR5CCR6CCR7CXCR1CXCR2CXCR3CXCR4CXCR5TCR Cβ
Genes (18): TNFSF11, CXCR5, CCR5, IL13, CCR7, IL6, CXCR1, CCR1, IL2, IL10, CCR6, CCR2, CXCR3, CD40LG, CCR3, IL4, CXCR2, CXCR4
